Paper: PMC11855438
Gene lists read by software from the paper's tables and supplementary files (Rummagene). Names were converted to human gene symbols, whatever the organism studied; row order is not kept.

Column: JAVAR-11-880.nxml-Table_1-Marker_ng_dl
Genes (6): GHR IGFBP1 IGFBP3 IGFBP4 IGFBP5 IGFBP7
